Paper: PMC11350041
Source: Rummagene, which extracts columns of genes from supplementary tables. Genes are given as human symbols even where the study used another organism, and not in the table's order.

Column: 41419_2024_6995_MOESM2_ESM.xlsx-Table_S1-Unnamed_2
Genes (1062): IFT70A, IFT38, FAM227B, KLHL23, ZNF107, P4HTM, DNAJC18, KRABD2, CNIH3, PROX2, STXBP4, UBE2E1, NAALADL2, TPP2, ZNF474, TSPYL4, METAP1, SET, MRPL42, EIF3I, EHMT1, PTDSS2, ZNF22, CAAP1, BPTF, ALKBH2, TRMT1, ZDHHC8, KDM1A, GOLGA8N, DOLPP1, COMMD7, LANCL1, MRI1, TMEM67, MPHOSPH9, DNAAF2, RNF144A, ANKMY1, RABL2B, ZNF302, MLLT11, IFT22, FTO, WDR27, WDR6, MAP1A, FAM193A, PKIG, HIBCH, DISP3, CSNK2A1, MAT2A, HUWE1, ATAT1, CPAP, WDR19, CCDC87, TCAF1, ZNF23, ZFP64, ZKSCAN4, TBC1D32, POLR3D, RAB9B, GTF3C5, ZNF337, NUDCD3, SMARCA4, SLC4A5, PRKACB, PFAS, L3MBTL1, NOP9, ANAPC5, LCA5L, TBC1D16, IGSF8, GOLGA8R, NFYB, UQCC6, PSPN, U2AF2, UBQLNL, ZNF431, DNAAF3, TEC, RGS9BP, DCAF4, ZNF582, FAM229B, ZNF428, CAPRIN1, UBIAD1, ZNF540, INPP5E, STOML2, NPM3, SEC31A, GNB1L, TCTN2, DPH2, ANAPC1, COQ4, ARL16, ARID1B, AKNAD1, STK36, CSNK2A3, ZFP62, RTL10, ANKRD23, GNAS, HSPG2, ZNF443, NHP2, FAM216A, PROM2, LAS1L, KIAA1328, ZNF221, ANKAR, ZNF496, ZNF525, HECTD4, CIB3, SCN11A, CFAP44, EHBP1, ZNF629, HHIPL2, SPIRE2, CSTPP1, PRPF31, FAM227A, MEGF8, RPAP2, PDCD2L, GDF9, CHD9, TSC2, NOL6, GOLGA8T, ATP2C1, CHRNB4, LIG3, FKBP7, NLE1, NIPAL3, ZMYM4, GCSH, SEPTIN6, PTGR2, NEK10, HACD1, ZNF527, APEX1, DNAAF4, SLC39A5, ZNF843, MBLAC2, EPM2A, APOA1, ASPNAT, PDS5A, FAHD2B, CFAP126, CSPP1, SAMD13, DOK4, BYSL, TBC1D19, POLR1E, GUCY2D, TCF3, SLC24A1, CUBN, ADAM22, GDF11, BMP1, NPM2, CCDC120, GUF1, RBFA, GCDH, KAT6B, ABCA2, EFCAB5, PIK3C2B, ANKMY2, SLC17A9, FPGT-TNNI3K, C3orf18, ADGRG5, ZNF891, NOP14, RCN2, ZNF248, CEP20, SCGB2B2, RCN1, GPSM1, ILF3, ZNF554, NEK5, WDR31, ABCE1, CEP43, LZTFL1, MLC1, PRPF40B, MRNIP, ALDH5A1, NKD1, FGF17, BEND6, GYG2, NONO, C20orf203, CEP70, EGFL8, REEP2, SOX4, GRWD1, ENTR1, AKT2, ANKRD13B, DEAF1, TTC5, CLBA1, HACD3, NIFK, LMO7, RNF220, CD99, IQCH, ZKSCAN3, XYLT1, DNAL4, DDX10, MEN1, RPGRIP1L, ZNF114, EEF1B2, PFN4, SMARCB1, ZNF692, ZNF713, ZNF709, SPIN2B, ABCC1, SCCPDH, PWP1, ATXN7L3B, MADD, ZNF665, CHODL, PRPF6, CCDC40, TIMM13, NCBP2, ZBTB35, DMAP1, CYP2E1, WDR46, PWWP3A, PCM1, BCKDHB, HES7, AVEN, ATP6V0A2, ATF6B, ZNF195, FANK1, AFF1, DNAH12, CHST10, IFT172, CCDC180, PM20D2, SLC2A11, MSI2, CEP57L1, SMARCC1, CIMAP3, DNAJC1, NPRL2, YPEL1, CEL, LSM2, TSPAN3, INKA1, DENR, ZMYND11, ZNHIT6, ACAD11, ZNF345, NELFCD, LCN12, GPLD1, CPT1A, LPAR4, SRGAP3, PHC1, ACIN1, ARSK, GTF3C3, TRIM45, NOB1, ANKRD46, EFHC1, MBTD1, MDC1, TFDP2, DHODH, ZNF71, COQ10A, PITRM1, PXDNL, CYTH2, CHD1L, RPL10A, CILP, PHOSPHO2, TRIM28, CBFA2T3, TARS3, CIAO1, ZNF761, LRRC27, DRC4, NOC2L, ZNF740, UCK2, AHDC1, EHMT2, IMPDH2, MIB1, RBMX, CFAP251, URAD, RAI1, TOGARAM1, CDC16, ZNF425, ACY1, PACRGL, MYH7B, RPL22, ZNF45, ZNF660, INTS13, CDKL3, CERS2, RIBC1, POLR3G, GPALPP1, IFT43, PEBP1, DYNC2I1, TTC36, PTCD2, ZNF550, ZNF320, TMEM232, CHST12, SUPT3H, TARS1, PHF14, JADE3, AP4M1, SH3YL1, PCSK4, MRPS30, UPF3A, ZNF66, URB1, TIMCC, ZNF423, MEGF6, TARDBP, PRPH, EXOSC5, LRTM3, IQCK, IRAK1BP1, KAT2A, MYB, PROB1, CPLANE1, SMYD5, KDM8, GTF2F1, SMARCD2, NOL11, CBY1, QTRT1, SETD4, GRK4, CEP83, AARS2, PSMG3, POLD2, USP43, PRKCSH, NSMAF, FBXL22, DFFA, ALDH18A1, YLPM1, UBFD1, CCDC81, ITPA, TAFA5, ZNF648, MYO9A, SLC7A9, NPR2, AK8, SETMAR, PA2G4, PLA2G6, SNRNP200, SOX12, NREP, UBE3D, RASSF1, INTS1, MRPL57, PRPF39, MED24, PPP2R5D, ZNF251, ATP5MF-PTCD1, BBS1, DIDO1, NAA35, EXD2, ZFTA, ZNF609, PLCD4, PDXP, PNPLA7, RBM4B, CCDC102A, NICN1, CDX2, WDR35, CTSW, ZMYND19, ESYT2, TNS2, NT5M, NOLC1, CACTIN, PRR4, STPG2, CFAP36, HNRNPH1, PJVK, OXTR, ZRANB3, DNMT3B, WT1, DISP2, MTA1, ZFP14, SPICE1, ZNF599, RPL7L1, EEF2K, SLC25A42, SOHLH2, C12orf57, SGK2, SMIM17, FAIM, UBAP2, USP22, ZNF74, GTPBP6, CTNNBIP1, TMEM17, ZNF768, FUZ, ZNF749, DROSHA, AP4S1, ULK3, RPAP1, DCAKD, MECR, PRSS57, CCDC14, EIF3B, RABEP2, COL2A1, GPR135, ZNF70, DPF1, LMNB2, NUMA1, POLRMT, PCED1A, IVD, ZZZ3, TM7SF2, AEBP1, FUBP1, ERAL1, ST3GAL4, MROH8, GOLGA8J, PTOV1, ZNF497, ZNF792, KIF9, SPPL2B, DKC1, TRIM68, ZNF223, SIRT3, KLC4, PCNX4, MTG1, PQBP1, LRRC17, SFRP4, SH3BGR, ST13, ZNF852, ZFP2, OSBPL7, SLC25A29, DAPL1, CIZ1, WDR93, TARBP1, GPAM, PLAC8L1, HSP90AB1, BSN, AMN, ZRANB2, ADPRHL1, DDX54, ANKS3, GCN1, RANGRF, STKLD1, ZNF284, NARS2, HNRNPAB, PLXNB1, MSTO1, THOP1, C16orf46, COX11, PPIL6, GTF3C2, DDX31, CHD5, LRRC23, TSNAXIP1, NIPSNAP1, STK26, POLDIP3, INVS, IQCB1, GTF3A, TYW1, GNL3, TNPO2, DPH1, RUSF1, MORN1, GTF3C1, PRPF19, TP53BP1, ZNF610, USP21, UFC1, UNC79, NAT10, ZNF566, ZC3H7B, ZNF17, FHIP2B, RLN1, GARIN5A, BEND5, HTATSF1, AQP11, ATL1, C19orf44, PGBD1, MZF1, TNRC18, ZNF138, PPP6R1, SAXO2, DDX1, ZDHHC9, B3GAT3, SPATA7, PRSS27, RAD17, CCNB1IP1, POLR1F, USP20, EMID1, IRX5, DNMT3A, RBM10, SPN, CCDC138, IFT81, E2F5, STMN3, MDFI, TRUB2, OSGEPL1, KIAA0753, TMTC4, PKD1, HEATR5B, HDAC6, BRWD1, TUBGCP6, FARSA, TMPRSS9, FAM86B1, CASKIN1, EIF3J, PLIN1, IRGM, HMG20B, SPAG8, ZNF157, SLC39A3, PDP2, APRT, SHC4, MTNAP1, DARS1, BBS5, HNRNPDL, MPG, NAA40, C16orf96, EFCAB6, MYL6B, BAG6, AJUBA, SHPRH, GPC2, PRMT5, HNRNPA1L3, NUBPL, CHCHD3, MDH1B, CCDC169, ZNF569, DNAI4, ZNF573, CUTA, POMGNT1, ANKRD16, DNAAF8, SRSF6, ZDHHC24, KDM5B, SUGP2, ABCB9, ZSCAN30, DDX50, MATR3, RAD51D, TIPRL, GOLGB1, ZBTB40, CPSF1, ILF2, GVQW3, KIAA1586, KHDRBS1, ANKRD27, CYB5R5, ZSCAN26, ZNF69, HSF2BP, PPIP5K1, BAIAP2L2, WRNIP1, NUCLEOLIN, ITPR2, FBXO15, CTPS2, TCEAL1, ZFHX2, IMP4, ZNF813, DHX9, CFAP298, FAM180B, SETD6, CHD4, TCTN3, B4GAT1, A1BG, BCL2, ZNF445, QPRT, ANKRD39, MEAF6, MYLK2, GATD1, USP11, PNISR, SBF1, TOP2B, TRNT1, HTRA2, ENDOV, PPT2, VASH2, PRMT7, CCT7, DPH7, MAZ, ERI3, COL5A2, SIRT4, CCT4, SPATA25, MYO18A, PIWIL2, DNAI7, P2RX6, FBF1, MRC2, LSM7, PATZ1, ARHGEF33, CAD, SEMA4G, CCDC62, ZSCAN31, RRP9, ABCD4, DRP2, TRMT13, AGBL5, VN1R1, DHPS, ZNF549, UBB, MRPL9, WDPCP, FER1L6, OGFOD2, PUS1, CUEDC2, TRIM73, PRDM11, GPT2, RCCD1, SNAPC4, ELP5, TASP1, ZNF500, RSL1D1, ZBTB12, CUL9, RAB40A, STING1, EFCAB7, BCR, RBP5, CHCHD6, ADA, MEX3B, ERBB2, UNC119B, RING1, ANKRD54, AFG1L, NOP56, PIEZO1, TRIM65, VPS51, ZNF10, ZNF235, TTC27, SPIN1, TGIF2, EEF2, EXTL2, ZNF470-DT, IFT140, BCS1L, UBQLN4, ZNF846, TIA1, FPGS, SPATA17, AK9, ARMH1, SORD, UCKL1, SPOUT1, BBOF1, MSTN, UBTF, CARMIL2, WDR73, DENND11, SSBP3, ZNF354B, NUDC, EBPL, ADGRA3, RPS11, LMAN1, IFT122, TEX10, AGBL4, AGAP9, MCAT, MSH2, GSE1, N4BP2, UNK, USE1, NVL, SCAI, CDK6, BAHD1, RNASEH2B, KIRREL3, POLR2A, SCART1, LRRC56, HSD17B1, ADAMTS13, ZNF202, SNX32, TM7SF3, CASP6, YIPF2, RPS5, KRT2, PRDM15, CLIP2, MTERF4, RUVBL2, MPRIP, ZNF519, CCT2, ZBED4, SLC35B2, C11orf65, TCF12, DDX17, ARMC9, PPM1K, TMX2, BTBD2, TWNK, TMEM94, DDX42, PIH1D2, TUFM, CFAP57, CFAP263, ZMYM3, RRP1, GOPC, HSD17B6, CCDC102B, TMEM178A, DGCR8, ASMTL, ATRIP, CREB3L4, PIGG, ANKRD52, FAN1, ST3GAL3, ARL6, PRPF8, MKS1, MMAB, SMARCC2, ARMH4, ZNF678, FUT6, PEX11A, CCDC97, SHF, SPTAN1, PRMT1, LEKR1, SDR39U1, MID1, ZNF782, TTC3, NADK2, GEMIN8, TRMT61B, BCL7A, RSAD1, ADAM11, TMEM161A, SCAMP3, CEP290, SLC27A5, C17orf113, ZNF605, SLC25A38, MLLT10, HERC2, METTL8, XG, FBL, CCER2, ZNF253, RABL2A, CMBL, DNAL1, FAM161A, RPL3, MGA, CDAN1, TMSB15B, TMEM220, KRI1, SLC26A1, ZFP41, RBM28, LNP1, SNRPD2, FANCL, NTN5, RTKN, SARDH, CFAP418, RPS24, KATNB1, GLIPR1L2, IFT74, DYNC2LI1, PELP1, PRRT1, CAVIN4, ZNF512B, DBF4B, POLG2, ZNF664, NME7, ZNF491, ZNF30, DVL2, CASD1, PBXIP1, FAM86B2, C20orf96, HEMK1, TMEM120B, DCAF17, SSBP2, SCRN2, TRMT44, SLFNL1, PBRM1, POLR1A, BZW2, FBXO10, CERS1, FAHD2A, MDN1, YWHAQ, ZNF84, LRRD1, FGFR4, TSEN2, SLC39A10, LRRIQ4, POMT1, TMEM182, CUL7, OGT, NUMBL, TCP10L, NPHP1, DDHD2, SCAP, IFT80, SINHCAF, SNRNP70, STRC, TUBGCP4, GATC, ZNF785, REP15, HSH2D, ZNF620, CABIN1, GTPBP3, URI1, IARS1, RAB40B, TARBP2, ANKRD28, FAM185A, ELP2, CARF, ZNF510, SRSF2, MAMSTR, SMARCAD1, CERS6, NRL, DEPDC4, C1QTNF3, USP54, ZNF771, NAP1L4, ZNF512, CTXN1, P3H4, NKAPD1, GANAB, WTIP, SCLY, DPCD, HCN3, SRRM2, MRTFB, YARS2, ZNF596, PRRC2A, ZNF571, ANAPC7, ZSCAN2, TCTN1, PSMG4, POMT2, SLC20A2, PDCD11, ODAD4, CPLANE2, MRPL3, LIMA1, MED12, TSPAN10, ACSF3, DPY19L4, ZNRF1, WFDC2, ZNF48, REXO4
